Gene lists read by software from the paper's tables and supplementary files (Rummagene). Names were converted to human gene symbols, whatever the organism studied; row order is not kept.

Genes (7): ACKR3, CXCR1, CXCR2, CXCR3, CXCR4, CXCR5, CXCR6
Column: 1471-2172-11-25.nxml--Gene
Caption: sequence was determined by alignment of the full-length cDNA to the genomic sequence using BLAST**2**  The accession numbers of chemokine receptor sequences used for phylogenetic tree construction and multiple sequence alignmentCXCR1CXCR5CXCR7CXCR3aCXCR3bCXCR4CXCR2CXCR3

Genes (6): ACKR3, CXCR1, CXCR2, CXCR3, CXCR4, CXCR5
Column: 1471-2172-11-25.nxml--Gene_1

Paper: PMC2889864
